Paper: PMC4349704
Gene lists read by software from the paper's tables and supplementary files (Rummagene). Names were converted to human gene symbols, whatever the organism studied; row order is not kept.

Column: pone.0118480.s007.xlsx-sheet_1-Table_S2
Caption: signature by combining Wnt signaling genes (Reactome [23]) with RXR-α genes (Ingenuity Systems Inc.) (**S2 Table**)  List of genes in the RXR- α and Wnt- pathways(XLSX)  Click here for additional data file
Genes (81): ABCA1, ABCB11, ABCC2, ABCC3, ABCG1, ACADL, ACOX1, ACOX2, ACOX3, ACSL1, ACSL4, ACSL5, ACVR1B, ADCY6, ALAS1, ALDH1A1, ALDH1B1, ALDH3A2, ALDH3B1, ALDH4A1, ALDH6A1, APOA1, APOA2, APOB, APOC1, APOE, BCL3, CAT, CD36, CES3, CPT1A, CPT2, CYP7A1, ECHS1, FABP1, FASN, FBP1, FETUB, FMO1, FMO5, FOXA2, FOXA3, GHR, GPD1, GSTA3, GSTM2, GSTT1, GSTT2, HADH, HELZ2, HMGCR, HMGCS1, HNF4A, HS6ST1, IL18, IL1R1, ITGB5, LCAT, LIPC, LPL, MAOB, MGST1, NCOA1, NDST1, NR1H4, NR1I2, NR3C1, NR5A2, PLCL2, PON1, PPARA, RAF1, RXRA, SCARB1, SLC27A2, SLC27A5, STAT5B, SULT1A1, TGFBR2, TNFRSF1A, UBB
